Paper: PMC7406688
Source: Rummagene, which extracts columns of genes from supplementary tables. Genes are given as human symbols even where the study used another organism, and not in the table's order.

Column: Data_Sheet_1.xlsx-TableS10-SYMBOL; Data_Sheet_1.xlsx-TableS10-ENSEMBL
Caption: similar differences in all three cell lines after induction of EMT (Figure 1B and **Supplementary Tables 1**)  Click here for additional data file
Genes (69): ATP6V1E2, OPLAH, ATP6V0E1, LAP3, GPX3, GPX1, PHGDH, PGM1, ATP5PB, SUCLG1, ACO2, GOT2, GNPNAT1, ASNS, ABAT, ATP6V0E2, ATP5F1B, ATP6V1E1, ATP6V1G1, ATP5F1D, PRPS2, ATP5MC3, ENO1, ATP5MC1, ATP5PO, GPX2, ATP5PD, ATP5MG, ATP6V1H, PDHB, PSAT1, ATP5F1C, ATP6V0D2, ATP5MC2, GOT1, GATM, DLD, RIGI, ENO2, DLAT, FH, GLUD1, HKDC1, ATP6V1D, HK1, SDHB, OGDHL, GPT2, ATP6V0D1, RBKS, CS, ATP6AP1, ATP5F1A, ATP6V1B2, ATP6V0A2, SDHD, ACO1, SUCLA2, GLUD2, ODC1, ALDH18A1, SUCLG2, SDHA, GLUL, PDHA1, PCK2, HK2, ATP6V1F, ATP5ME

Column: Data_Sheet_1.xlsx-TableS11-SYMBOL; Data_Sheet_1.xlsx-TableS11-ENSEMBL
Caption: similar differences in all three cell lines after induction of EMT (Figure 1B and **Supplementary Tables 1**)  Click here for additional data file
Genes (61): GLS, ATP5MC2, GPT2, ATP5F1E, GLYCTK, ATP5PF, SDHC, ENO3, SUCLG2, GOT1, SDHB, GLUD2, OAT, RBKS, ATP6V0A2, ATP6V0D2, ENO2, DLAT, ATP6V0E2, ATP6V1G2, GLS2, ASNS, ATP6AP1, DHX58, ALDH18A1, ATP5MC3, PHGDH, PRPS1, LAP3, ATP5F1A, GNPNAT1, GATM, ATP6V1F, ATP6V1G1, PCK2, GLUD1, ATP6V0A1, GPX1, ATP6V1E2, RIGI, ABAT, OGDHL, FH, PDHB, ATP6V0C, HK2, PGM2, PSAT1, TCIRG1, GLUL, ATP6V0D1, ATP6V1D, GPX2, ATP6V1A, SDHA, GPX3, ATP5F1D, PRPS2, HK1, ENO1, ATP5F1C

Column: Data_Sheet_1.xlsx-TableS12-SYMBOL
Caption: similar differences in all three cell lines after induction of EMT (Figure 1B and **Supplementary Tables 1**)  Click here for additional data file
Genes (65): ATP6V1A, ATP6V0D1, ENO3, GATM, ATP6V0A2, ENO2, DLD, HK2, HK3, GLUD1, OGDHL, ATP6V1D, DLAT, PRPS1L1, PDHB, ATP5MC1, GPT2, PGK1, ATP6V1E2, GOT1, OAT, ATP6V0B, ATP6V1E1, RBKS, DHX58, ASNS, GPX7, ATP5MG, GNPNAT1, ATP5MC3, ACO1, HKDC1, ATP6V1B2, SDHB, ATP5F1D, ATP6V1F, GLS, GLUD2, PRPS1, SDHD, GLUL, ATP5F1C, PGM2, SUCLG1, ATP5PB, ATP5ME, ATP6V0A1, ATP6V1C1, ABAT, SUCLG2, ATP5F1B, GOT2, ODC1, PDHA1, MT-ATP6, HK1, RIGI, GLS2, ENO1, SDHC, OPLAH, LAP3, GPX1, GPX2, PCK2

Column: Data_Sheet_1.xlsx-TableS12-ENSEMBL
Caption: similar differences in all three cell lines after induction of EMT (Figure 1B and **Supplementary Tables 1**)  Click here for additional data file
Genes (64): PGM2, ATP6V1C1, ATP5F1B, ATP5MG, ENO3, ATP5ME, ATP6V1E1, ATP6V0B, GLS, ATP5F1C, ATP6V1A, GNPNAT1, GLUL, DLD, SDHD, HK2, ATP5MC3, ENO2, DLAT, ATP5PB, ATP6V0A2, ATP6V1F, ATP5MC1, RIGI, ODC1, SUCLG2, OGDHL, PRPS1, ACO1, ABAT, OPLAH, SUCLG1, PGK1, GPT2, OAT, GPX7, PCK2, PDHB, ASNS, GATM, ENO1, GLS2, DHX58, ATP6V0D1, ATP6V1E2, GLUD1, GPX2, GLUD2, SDHC, LAP3, GOT2, ATP6V0A1, GPX1, PRPS1L1, ATP6V1B2, RBKS, PDHA1, ATP5F1D, HK3, HKDC1, ATP6V1D, HK1, GOT1, SDHB
